Paper: PMC9347187
Source: Rummagene, which extracts columns of genes from supplementary tables. Genes are given as human symbols even where the study used another organism, and not in the table's order.

Column: main.nxml--Name
Caption: were listed in Table 1 . The top 20 downregulated proteins were shown in **Table 2**  The downregulated proteins ranking in the top 20CYP24A1PDCD4RICTORSUSD2ERBINSYNMHECTD1DHCR24FDFT1PLD1ALDH3B1PTGFRNTRIM24UHRF1P4HA2C8orf33BCAMCPLX2KANK2LIMCH1
Genes (20): ALDH3B1, BCAM, C8orf33, CPLX2, CYP24A1, DHCR24, ERBIN, FDFT1, HECTD1, KANK2, LIMCH1, P4HA2, PDCD4, PLD1, PTGFRN, RICTOR, SUSD2, SYNM, TRIM24, UHRF1
